Gene lists read by software from the paper's tables and supplementary files (Rummagene). Names were converted to human gene symbols, whatever the organism studied; row order is not kept.

Genes (1283): ABCB4, ABL2, ABRAXAS1, ACAA2, ACE2, ACP1, ACSL6, ACSM1, ACTL6B, ACVR1, ADAM2, ADAMDEC1, ADCY6, ADD3, ADGRA2, ADGRB2, ADGRB3, ADGRE3, ADGRF5, ADH1A, ADIPOR1, ADIPOR2, ADK, ADM, ADORA1, ADRA1A, ADSS2, AGO3, AGPAT3, AGPAT4, AGTR2, AHCYL1, AICDA, AK3, AK4, AKAP12, AKAP6, AKAP7, AKR1C3, AKT2, AKT3, ALDH3B1, ALDH8A1, ALDOA, ALKBH5, ALOX12B, ALPI, ALPL, ALS2, AMPH, ANAPC11, ANGPTL1, ANK1, ANKRA2, ANXA1, ANXA2, AP1S1, AP1S2, AP1S3, AP2A2, AP3B1, AP3B2, AP3S1, APBB1, APEX1, APH1A, APOC1, APOC2, APOO, APPL1, APRT, AQP2, AQP3, AQP5, AQP9, ARG2, ARHGAP12, ARHGAP6, ARHGDIA, ARHGDIB, ARHGEF19, ARHGEF2, ARID2, ARL8B, ARPC1A, ARPC5, ARPP19, ARRB2, AS3MT, ASH2L, ASPH, ASRGL1, ATF2, ATG12, ATG16L1, ATG3, ATG9A, ATP1A2, ATP2A2, ATP2B4, ATP2C1, ATP5F1E, ATP5MC2, ATP5PF, ATP6V1B1, ATR, ATXN1, ATXN3, AVPR2, B4GALT7, B4GAT1, BACH1, BAG1, BAK1, BAP1, BATF, BAX, BBC3, BCAP31, BCAT2, BCKDHB, BCL10, BCL2A1, BCL2L11, BCL9, BDH1, BDNF, BIRC2, BMP8B, BORA, BPI, BRS3, BTG1, C1QB, C1QBP, C9orf72, CACNA1B, CACNB1, CACNB2, CACNB4, CACNG2, CACNG4, CACNG7, CACNG8, CACYBP, CAMK1, CAMK2D, CAPN6, CAPN7, CARS1, CASK, CASP2, CAT, CAV2, CBX3, CBX7, CCL18, CCL23, CCL28, CCNB1, CCNB3, CCNG1, CCNG2, CCR8, CCT7, CD19, CD1A, CD200, CD209, CD226, CD27, CD28, CD34, CD3E, CD40LG, CD69, CD8A, CDA, CDC42EP3, CDC42SE1, CDH19, CDH20, CDH5, CDH7, CDIPT, CDK11A, CDK15, CDK17, CDK5R1, CDK8, CDKN1A, CDKN1B, CDKN2B, CDO1, CDX4, CDYL, CEBPA, CEBPG, CEMIP, CFL2, CFTR, CHAF1A, CHD5, CHMP1A, CHMP2B, CHP1, CHRM2, CHRNB2, CHST1, CHST12, CHST4, CKM, CLCF1, CLCN3, CLDN11, CLDN2, CLDN20, CLDN8, CMAS, CNMD, CNN1, CNOT9, CNR1, CNTFR, COL11A1, COL1A1, COL25A1, COL4A2, COLEC12, COPB1, COPS2, COPS4, COPZ1, COX4I1, COX5A, COX7C, CPA4, CPLX4, CPM, CPT1A, CPT2, CREB3L3, CRK, CRKL, CRY1, CS, CSN2, CSTB, CSTF1, CTF1, CTRL, CTSB, CTSL, CTSO, CTSV, CTTN, CX3CL1, CXCL10, CXCL11, CXCL12, CXCL14, CXCL16, CXCL6, CXCL9, CYB5B, CYBRD1, CYC1, CYCS, CYP24A1, CYP27B1, CYP2C9, CYP2F1, CYP2S1, CYP2U1, CYP3A5, CYP4X1, CYP7B1, CYTH1, DAB1, DAG1, DCAF6, DCP2, DDIT3, DDX17, DDX19B, DEFB118, DES, DFFA, DFFB, DGKB, DHH, DHX16, DIABLO, DLAT, DLG5, DNAJB5, DNAJB7, DNAJB8, DNAJC12, DNAJC13, DNAJC19, DNAJC2, DNAJC30, DNAJC4, DNM1, DNM2, DNM3, DOK1, DOK2, DOK7, DPF1, DPP4, DPPA4, DPYSL3, DTX4, DUSP10, DUSP14, DUSP18, DUSP2, DUSP22, DUSP4, DUSP9, DVL3, DYNC2LI1, DYNLL1, DYNLRB2, E2F1, E2F2, E2F5, EDN1, EDN3, EEF2, EFNB1, EFNB2, EFNB3, EGLN1, EGLN3, EGR1, EGR2, EGR4, EHHADH, EHMT1, EIF4EBP2, EIF4EBP3, EIF4G2, ELAVL1, ELOC, ELOVL1, ELOVL2, ELOVL6, ENSA, ENTPD2, ENTPD4, ENTPD7, EOMES, EPHA4, EPHA5, EPHA7, EPHB1, EPHB6, EPO, EPS8, EREG, ERP29, ERRFI1, ESRRA, ETS1, ETV3, ETV4, EXO1, EYA1, EZR, F2R, F2RL1, FABP5, FANCA, FANCL, FCAMR, FCER2, FGF10, FGF11, FGF14, FGF20, FGF23, FGF7, FIS1, FKBP1A, FLOT1, FMO4, FOSB, FOXC1, FOXC2, FOXO1, FOXP3, FRMD6, FRS2, FSHB, FST, FTCD, FURIN, FZD3, FZD6, G6PC3, GAA, GABARAPL2, GABPB1, GABRA1, GABRB1, GABRG1, GAD2, GALM, GALNS, GAP43, GATA2, GATA6, GBE1, GBP3, GBP5, GDE1, GDF3, GDNF, GDPD1, GFRA4, GHRHR, GIT2, GJC1, GJC3, GJD2, GLRX, GMPPA, GMPS, GNA11, GNA13, GNAI2, GNAQ, GNE, GNG12, GNG13, GNG4, GNG5, GNGT2, GOSR1, GPBAR1, GPHN, GPR12, GPR135, GPR139, GPR15LG, GPR17, GPR173, GPR183, GPR21, GPR34, GPR52, GPR6, GPR84, GPRC5A, GPX1, GPX2, GPX3, GPX5, GPX6, GPX7, GREM1, GRIA1, GRIK1, GRIK5, GRIN1, GRIN2B, GRK2, GRK6, GRM7, GSDMD, GSTA1, GSTA4, GSTM1, GTF2E1, GTF2H1, GUCY1A2, GUCY1B1, GUCY2C, GYG1, GYG2, GYS1, GYS2, GZMK, H2AX, H2AZ2, HAAO, HACD2, HACD3, HADH, HAND1, HAP1, HBD, HBEGF, HBG1, HCN1, HDAC8, HHAT, HHIP, HIF1AN, HK3, HLA-DMB, HLA-DRB5, HLA-E, HLA-F, HLCS, HMGA1, HMGA2, HMGCL, HMGCLL1, HOMER1, HOXA1, HOXA3, HOXA5, HOXB3, HOXD10, HP, HPR, HPRT1, HRH4, HS3ST1, HSD17B2, HSD17B6, HSD3B2, HSPA2, HSPA4, HSPB6, HTR1F, HTR2A, HTR2B, HTRA1, ICA1, ICAM4, ICOS, ID4, IDE, IDH2, IDO2, IFITM5, IFNA4, IGF1, IGF2BP1, IGFBP7, IKBKB, IL10, IL11, IL17F, IL18RAP, IL1A, IL1RAP, IL1RN, IL2, IL20RB, IL22, IL24, IL33R, IL34, IL36B, IL36G, IL36RN, IL6, IL7, IL7R, IMPA1, IMPDH2, INMT, INPP5A, INS, IP6K2, IRS1, ISG20, ISL1, ITGA10, ITGAD, ITGB1, ITLN1, ITPR1, ITSN1, JAK2, JMJD6, JUNB, KCNA4, KCNG4, KCNH2, KCNJ1, KCNJ10, KCNJ2, KCNJ3, KCNJ6, KCNMB1, KCNN3, KDELR3, KLF11, KLF6, KLK10, KLK12, KLK4, KLRB1, KLRD1, KNG1, KPNA5, KPNB1, KRT12, KRT13, KRT5, KRT72, KRT79, KRT80, KRT82, KRT86, KYNU, LAMP2, LATS2, LBP, LBR, LCK, LCLAT1, LCN15, LEF1, LEP, LHCGR, LIFR, LIN28A, LIN28B, LIPE, LMNA, LPAR1, LPAR2, LPAR5, LPAR6, LRP6, LRRC4C, LRRC55, LRRC8B, LSM11, LSM14A, LSM5, MAD2L1, MADD, MAFG, MAGOH, MAP1LC3A, MAP1LC3B, MAP1LC3B2, MAP2K1, MAP2K3, MAP3K1, MAP3K13, MAP3K8, MAP4K4, MAP4K5, MAPK1, MAPK11, MAPK3, MAPK6, MAPK7, MAPK8IP1, MAPKAPK2, MAPRE1, MAPRE2, MARCKS, MASP1, MBD1, MBD3, MBLAC2, MBTPS1, MCAM, MCCC2, MCM2, MCOLN1, MDM4, MED16, MED20, MED24, MED30, MED4, MED6, MEF2A, MEIS1, MEIS2, MEST, MEX3B, MGAT1, MICB, MIF, MITF, MLKL, MLXIPL, MMP16, MMP2, MMP25, MMP27, MMP8, MMUT, MPI, MPL, MPZ, MRI1, MRM2, MSI2, MSN, MSR1, MT-ATP6, MT-ND4L, MT1H, MT1X, MTA1, MTA2, MTHFD1L, MTMR2, MTMR6, MTOR, MYB, MYCN, MYF5, MYH6, MYL3, NADK2, NANOS1, NANP, NAPG, NAPSA, NARS2, NAT8, NCK2, NCOA7, NCOR2, NCR1, NCS1, NCSTN, NDUFA11, NDUFB10, NDUFB4, NDUFS7, NDUFV1, NDUFV3, NEDD9, NEUROD1, NFE2L2, NFIB, NFS1, NHLH2, NKX2-1, NKX2-5, NLGN1, NLRP14, NMBR, NME1, NME3, NME4, NME6, NMNAT1, NMNAT2, NMUR1, NNT, NOCT, NODAL, NOG, NOL3, NOSTRIN, NPFFR1, NPR3, NPY1R, NPY2R, NR3C2, NR5A2, NR6A1, NRAS, NRBF2, NRIP2, NRXN1, NSF, NSL1, NTF3, NTN4, NTNG2, NTPCR, NUBP1, NUDT18, NUDT2, NUDT3, NUDT4, NUMB, NUMBL, OAS1, OAS2, OCLN, OCRL, OPN4, OPRD1, ORC3, ORC6, OSCAR, OSGEPL1, OTC, OTX1, OXGR1, P2RX1, P2RX6, P2RY1, P4HB, PA2G4, PAEP, PAFAH1B1, PAIP2, PAK3, PAM16, PAOX, PARD6B, PARP2, PAX2, PAX5, PAX6, PC, PCBD1, PCBP2, PCGF6, PCK2, PCYOX1, PCYT1B, PDCD1, PDCD4, PDE3A, PDK4, PDPK1, PEA15, PEAK1, PERP, PFKFB3, PFN2, PGAM4, PGM3, PHF10, PI4KB, PIAS4, PIK3AP1, PIK3C2A, PIK3C2G, PIK3CB, PIK3R2, PIK3R3, PIP5K1A, PIP5K1C, PIPOX, PLA1A, PLA2G12A, PLA2G12B, PLA2G2D, PLA2G4A, PLAC8, PLAGL1, PLAT, PLBD2, PLCB3, PLCG1, PLCZ1, PLD1, PLEKHA2, PLG, PLIN1, PLIN3, PLN, PLPP5, PLPPR4, PMAIP1, PMEPA1, PML, PMM1, PMP2, PMPCB, PNLIPRP1, PNOC, PNP, PNPT1, POLR2C, POLR2D, POLR2K, POLR3D, POU2F1, POU2F2, POU3F1, PPARGC1A, PPARGC1B, PPBP, PPCDC, PPCS, PPFIA3, PPM1B, PPM1E, PPM1F, PPM1K, PPME1, PPP1R12B, PPP1R13B, PPP1R1A, PPP1R3D, PPP1R7, PPP2CA, PPP2CB, PPP2R2A, PPP2R2D, PPP2R5C, PPP3R1, PPP3R2, PPT1, PRDM16, PRKAB2, PRKACA, PRKACB, PRKAG2, PRKAR1A, PRKAR1B, PRKAR2A, PRKCA, PRKCE, PRKCI, PRKG1, PRKRA, PRMT2, PRODH, PRPF18, PRPF3, PRSS38, PSAT1, PSEN2, PSMA2, PSMA8, PSMB11, PSMB8, PSMC1, PSMD11, PSMD6, PSME1, PSME3, PSMF1, PTEN, PTGDR2, PTGER3, PTGES, PTGES3, PTGR1, PTH, PTHLH, PTK2, PTPMT1, PTPN12, PTPN18, PTPN21, PTPN22, PTPN4, PTPRF, PTS, PTTG1, PVR, QKI, RAB11A, RAB13, RAB22A, RAB27A, RAB35, RAB39A, RAB8B, RAB9B, RALB, RAP1B, RAP2A, RAP2B, RAPGEF4, RARB, RARG, RASA1, RASD1, RBM38, RBM8A, RBMX2, RBP5, RCAN1, RDH11, RDH12, RDH8, RECK, RELA, RELB, RFK, RFXAP, RGS14, RGS17, RGS2, RGS4, RGS5, RGS6, RGS8, RHO, RHOA, RHOJ, RHPN2, RIGI, RIMS1, RLN1, RNASE2, RNASE3, RNF125, RNF4, ROCK1, ROR1, RORA, RORB, RPA4, RPE, RPL13A, RPL14, RPL23, RPL31, RPL34, RPL38, RPL7, RPS2, RPS20, RPS27, RRAGD, RUNX1, RXFP2, RYK, S100A12, S100A9, S100B, S1PR1, S1PR3, SACS, SCARA5, SCN2A, SCN8A, SCNN1A, SCP2, SCPEP1, SDC1, SDCBP, SDR9C7, SEC11C, SEC61A2, SELENOT, SEMA4C, SEMA4D, SEMA6D, SENP6, SEPHS1, SEPSECS, SEPTIN3, SERPINA6, SERPINF2, SESN1, SF3A3, SF3B1, SFN, SFTPA2, SGK1, SGMS1, SGMS2, SH2D1A, SH3BP4, SH3GLB2, SH3KBP1, SHARPIN, SHB, SIGLEC5, SIGMAR1, SIN3B, SIRT3, SIRT6, SIX2, SIX3, SIX4, SKA1, SLC12A5, SLC16A2, SLC18A3, SLC1A1, SLC1A2, SLC1A4, SLC1A5, SLC22A7, SLC25A42, SLC27A3, SLC2A1, SLC32A1, SLC37A4, SLC52A2, SLC6A1, SLC7A1, SLC7A5, SLC9A1, SLC9A2, SLC9A3, SLC9A6, SMAD2, SMAD7, SMAD9, SMC3, SMS, SMUG1, SNAP25, SNRNP27, SNUPN, SNW1, SOCS5, SOX12, SOX17, SOX21, SOX4, SPAM1, SPARCL1, SPC25, SPCS2, SPRY2, SPTSSA, SPTSSB, SRD5A1, SRP19, SRP9, SRR, SRSF3, SSH1, SSR3, STK36, STRBP, STX1B, STXBP6, SUCLG2, SULT1C4, SURF1, SUV39H1, SYNCRIP, SYNGAP1, SYT2, SYT5, TAAR2, TAC1, TAF15, TAF7L, TAF9B, TAS2R14, TBK1, TBXA2R, TCEA1, TCF4, TCF7L2, TEK, TFAP2A, TFAP2C, TFAP2D, TFDP1, TFPI, TFPI2, TFR2, TFRC, TGFBR2, THBS1, THOP1, THPO, THRSP, TIGAR, TIMD4, TIMP3, TINF2, TJAP1, TKTL2, TLN1, TLX2, TMEFF2, TMPRSS11E, TMPRSS15, TMSB4Y, TNC, TNFRSF11A, TNFRSF21, TNFSF10, TNFSF11, TNFSF12-TNFSF13, TNFSF13, TNFSF13B, TNFSF15, TNFSF18, TNFSF4, TNFSF8, TNNC1, TNNI1, TNNT2, TOMM5, TP53INP1, TP73, TPD52, TPH2, TPM1, TPP1, TPT1, TRAT1, TREX1, TRIB3, TRPA1, TRPC1, TRPC3, TRPV6, TSC1, TSPAN1, TSPAN4, TUB, TUBA1C, TUBB2A, TUBB4A, TUT4, TWIST1, TWIST2, UBA1, UBAC2, UBE2B, UBE2D1, UBE2D2, UBE2D3, UBE2D4, UBE2E1, UBE2E3, UBE2G1, UBE2K, UBE2Q1, UBE2V1, UBE2W, UCHL1, UCK2, UCN, UGT2A2, UGT2A3, UGT2B10, UGT2B17, UGT2B28, ULBP1, UPB1, UPRT, USO1, USP1, USP2, USP27X, USP33, USP45, USP46, USP48, USP6, VAMP2, VAMP3, VASH2, VDAC1, VEGFB, VEGFD, VIM, VN1R1, VPS26A, VSTM1, WARS1, WASF3, WASL, WIPI2, WNT16, WNT5A, WNT5B, WNT9A, XAF1, XDH, XRN1, YBX3, YKT6, YWHAB, YWHAG, YWHAH, ZDHHC21, ZEB1, ZEB2, ZFHX3, ZFP42, ZNF420, ZNF423, ZNF875, ZWINT
Column: PHY2-12-e16016-s002.xlsx-4-Unnamed_5

Genes (1723): ABAT, ABCA4, ABHD12, ABHD16A, ABHD3, ABHD6, ACAT2, ACER2, ACIN1, ACKR4, ACLY, ACOT7, ACP2, ACP5, ACSL1, ACSL6, ACSM1, ACSS1, ACTB, ACTG1, ACTL6B, ACVR1, ADA, ADA2, ADAM12, ADAM28, ADAM29, ADAMDEC1, ADAMTS9, ADAR, ADARB2, ADCY6, ADCYAP1, ADD3, ADGRA2, ADGRB2, ADGRB3, ADGRD2, ADGRE3, ADGRG6, ADH1A, ADIPOR2, ADK, ADM, ADORA1, ADRB2, AFMID, AGO1, AGO3, AGPAT1, AGPAT3, AGTR2, AGTRAP, AICDA, AJUBA, AK3, AK4, AK9, AKAP12, AKAP5, AKAP7, AKR1A1, AKR1D1, AKT3, ALDH18A1, ALDH1B1, ALDOA, ALKBH5, ALOX12B, ALOXE3, ALPL, AMPH, ANAPC13, ANGPT2, ANGPTL4, ANKH, ANXA1, ANXA2, AOC3, AP1G1, AP1S1, AP1S2, AP1S3, AP2A2, AP2M1, AP3B2, AP3M1, AP4S1, AP5S1, APAF1, APC, APEX1, APLN, APLNR, APOC1, APOC2, APOC4, APRT, AQP11, AQP2, AQP5, ARAF, ARF1, ARF3, ARF5, ARG2, ARHGAP12, ARHGAP24, ARHGAP6, ARHGDIA, ARHGEF19, ARHGEF2, ARHGEF39, ARHGEF4, ARID2, ARID4B, ARL8B, ARPC3, ARPC5, ARPP19, ARRB2, AS3MT, ASH2L, ASIC1, ASPG, ASPH, ASRGL1, ASS1, ASXL2, ATAD5, ATF2, ATG12, ATG16L1, ATG3, ATG5, ATG9A, ATP1A2, ATP1A3, ATP1B1, ATP2B4, ATP2C1, ATP5F1C, ATP5F1E, ATP5MC2, ATP6V0C, ATP6V0E1, ATP6V1G2, ATP6V1H, ATXN1, ATXN3, AZI2, B4GALT7, BACH1, BAG1, BAK1, BAP1, BATF, BAX, BBOX1, BCAS2, BCAT1, BCAT2, BCL2A1, BCL2L1, BCL3, BCL6, BDH1, BDNF, BET1L, BHLHA15, BHLHE41, BIRC2, BLNK, BLOC1S1, BMP3, BMPR1A, BNIP3, BPI, BRS3, BST1, BTG1, BTG2, BTK, BTLA, C1QB, C1QBP, C1QC, C5AR1, C9orf72, CABLES1, CACNA1E, CACNB1, CACNB4, CACNG1, CACNG2, CACNG5, CACNG6, CACNG7, CACNG8, CACYBP, CALB2, CALR, CAMK1, CAMK1D, CAMK1G, CANX, CAPN11, CAPN7, CAPNS1, CARM1, CASK, CASP1, CASP14, CASP2, CASP8, CASP9, CAV1, CAV2, CBL, CBLL1, CBX3, CBX7, CCDC22, CCDC51, CCL11, CCL16, CCL18, CCL22, CCL23, CCL28, CCL4, CCL7, CCNB1, CCNB3, CCND3, CCNE2, CCNG1, CCNG2, CCNH, CCR5, CCR8, CCR9, CD1A, CD1D, CD200, CD209, CD226, CD274, CD34, CD3E, CD40, CD40LG, CD46, CD69, CD79A, CD80, CD8A, CD8B, CDA, CDADC1, CDC42EP3, CDC42SE1, CDH15, CDH18, CDH19, CDH2, CDH20, CDH22, CDH5, CDH7, CDH9, CDHR5, CDK15, CDK18, CDK4, CDK5R1, CDK6, CDK8, CDKN1A, CDKN1B, CDKN2B, CDKN3, CDO1, CDX4, CDYL, CEBPG, CELA1, CELSR2, CENPN, CENPQ, CER1, CETN2, CGN, CHAF1A, CHD5, CHKA, CHMP2B, CHMP4B, CHP1, CHPF, CHRM2, CHRNB2, CHRND, CHST1, CHST11, CHST12, CHST2, CHST4, CHST9, CIAO3, CITED2, CKS1B, CLCN3, CLDN11, CLDN18, CLDN2, CLDN20, CLDN8, CLDN9, CLEC4D, CLEC4E, CLEC7A, CLOCK, CLU, CMPK2, CNGA3, CNKSR1, CNMD, CNN1, CNOT7, CNOT9, CNR1, CNR2, CNTFR, CNTNAP1, COL1A1, COL1A2, COL23A1, COL25A1, COL5A3, COL8A1, COL9A3, COLEC12, COPB1, COPG1, COX11, COX5A, COX7B, COX7C, CPLX1, CPLX2, CPLX3, CPM, CPOX, CPS1, CPT1A, CPT2, CRABP1, CREB5, CRHR1, CRIPTO, CRK, CRKL, CRY1, CS, CSF1R, CSF3R, CSN2, CSNK1G1, CSNK1G2, CSNK2A1, CSTF1, CTNNA1, CTNNA3, CTPS2, CTRC, CTSB, CTSC, CTSF, CTSO, CTTN, CX3CL1, CX3CR1, CXADR, CXCL10, CXCL11, CXCL12, CXCL13, CXCL14, CXCL16, CXCL6, CXCL9, CXCR2, CYBRD1, CYCS, CYGB, CYP19A1, CYP24A1, CYP26B1, CYP2C19, CYP2C9, CYP2F1, CYP3A4, CYP3A5, CYP4X1, CYP7B1, CYSLTR1, CYTH1, DAB1, DAGLA, DCAF6, DCP1A, DCP2, DCX, DCXR, DDIT3, DDX17, DDX19B, DEFA4, DEFB118, DEFB123, DEFB132, DFFA, DFFB, DHCR24, DHH, DHODH, DHX16, DIABLO, DKKL1, DLAT, DLG4, DLG5, DLL3, DMPK, DNAJA1, DNAJB2, DNAJB4, DNAJB5, DNAJB7, DNAJB8, DNAJC12, DNAJC13, DNAJC14, DNAJC19, DNAJC2, DNAJC24, DNAJC30, DNAJC5B, DNAJC5G, DNAJC8, DNAJC9, DNALI1, DNM2, DOCK3, DOK1, DOK2, DOK6, DOT1L, DPF1, DPM1, DPM2, DPPA4, DPYSL3, DR1, DTX3, DTX4, DUSP10, DUSP14, DUSP15, DUSP2, DUSP4, DUSP8, DUSP9, DVL3, DYNC2LI1, DYNLL1, DYNLRB1, DYNLT3, DYRK1B, E2F2, E2F3, E2F5, EBF1, EDEM1, EDN1, EDNRA, EEF1AKMT1, EEF2, EFNA5, EFNB3, EGFR, EGR1, EGR2, EHHADH, EIF1, EIF1AX, EIF2AK3, EIF4EBP2, EIF4EBP3, EIF4G2, EIF5, EIF5A2, ELK1, ELK3, ELMO1, ELOB, ELOVL2, ELOVL6, EMP1, ENDOU, ENO4, ENPP6, ENSA, ENTPD1, ENTPD2, ENTPD4, ENTPD5, ENTPD7, EOMES, EPB41, EPHA5, EPHA7, EPHB6, EPHX1, EPN1, EPO, ERBB3, EREG, ERP29, ESRP2, ESRRA, ETNK1, ETS1, ETV3, EXO1, EXOC6B, EXOC8, EXOSC3, EXTL2, EZR, F2RL1, F3, F7, F9, FAAH, FABP1, FABP5, FABP7, FANCC, FAP, FBP2, FCAMR, FCER1G, FCER2, FCGR2A, FCGR2C, FERMT2, FGA, FGF1, FGF10, FGF11, FGF17, FGF18, FGF2, FGF20, FGF23, FGG, FICD, FIS1, FKBP1A, FMO2, FOSB, FOSL1, FOXA3, FOXC1, FOXO1, FOXO3, FOXO4, FOXP3, FPGS, FPR3, FRMD6, FRS2, FSCN3, FSHB, FST, FTH1, FTMT, FTSJ1, FURIN, FUS, FZD3, FZD4, FZD6, G6PC1, G6PC3, GAA, GABARAPL2, GABPA, GABRA1, GABRA4, GABRG1, GAD2, GADD45B, GALNS, GAP43, GAPDH, GAS2, GATA6, GATAD2B, GBE1, GBP5, GCG, GCH1, GDF3, GDNF, GFPT2, GFRA4, GFUS, GGT7, GHRHR, GHSR, GIT2, GJB2, GJC1, GJC3, GJD2, GK5, GLIS2, GLMP, GLRX, GLUD2, GMPPA, GNA13, GNAI2, GNAO1, GNAQ, GNAT1, GNE, GNG12, GNG13, GNG2, GNG4, GNG5, GNG7, GNGT2, GOSR1, GPBAR1, GPKOW, GPR108, GPR135, GPR139, GPR15LG, GPR160, GPR171, GPR173, GPR18, GPR183, GPR26, GPR3, GPR34, GPR37L1, GPR39, GPR50, GPR52, GPR6, GPRC5C, GPX3, GPX5, GRB10, GREM1, GRIA1, GRIA3, GRIA4, GRIK1, GRIK2, GRIK5, GRIN2B, GRIN3A, GRK2, GRM6, GRM7, GSK3A, GSS, GSTM2, GTF2H1, GTF2H3, GUCY2C, GYS1, GYS2, GZMB, H1-10, H1-4, H2AZ2, HAND1, HAP1, HBEGF, HBP1, HCAR1, HCAR2, HCAR3, HCN1, HCN2, HCST, HDAC8, HHAT, HHIP, HIF1AN, HIF3A, HK1, HK2, HLA-B, HLA-DMB, HLA-DPB1, HLA-DRB5, HLA-G, HLCS, HLF, HMGA1, HMGA2, HMGCS1, HNF1B, HNMT, HNRNPA1, HOMER1, HOXA1, HOXA10, HOXA3, HOXA4, HOXA5, HOXB3, HOXB4, HOXB5, HOXD10, HOXD4, HP, HPGDS, HPR, HPS5, HS3ST1, HS3ST5, HS6ST1, HS6ST3, HSD17B14, HSD17B2, HSD3B7, HSF1, HSPA14, HSPA2, HSPB6, HSPB7, HSPBP1, HTR1A, HTR1F, HTR2A, HTR2B, HYAL1, HYAL4, IARS1, ICA1, ICAM4, ID1, ID3, ID4, IDH2, IFI6, IFIT2, IFITM5, IFNA17, IFNE, IGF1, IGF1R, IGF2, IGF2BP1, IGF2R, IGFBP3, IGFBP4, IGFBP5, IGFBP7, IKBKB, IL10RB, IL11, IL12A, IL17C, IL17RE, IL1A, IL1R1, IL1RAP, IL20, IL24, IL26, IL27, IL2RB, IL31, IL33R, IL36B, IL36RN, IL37, IL5, IL5RA, IL6, IL6R, IL7, IMPA1, INHBC, INPP5A, INPP5B, IP6K3, IPO5, IRAK3, IREB2, IRF4, IRS1, ISG15, ISG20, ISL1, ISYNA1, ITGAD, ITGAV, ITGB1, ITPR1, ITSN1, JAK2, JMJD6, KARS1, KCNB1, KCNH2, KCNIP3, KCNJ1, KCNJ10, KCNJ15, KCNJ2, KCNJ3, KCNJ6, KCNJ9, KCNMB1, KCNN3, KCNQ3, KDM5A, KDM6B, KIR3DL1, KIR3DL2, KITLG, KLF11, KLK10, KLK12, KLK15, KLK4, KLK7, KLK9, KLRB1, KLRC2, KLRD1, KPNA4, KPNA5, KPNB1, KRT1, KRT12, KRT23, KRT4, KRT5, KRT71, KRT72, KRT74, KRT82, KRT85, L1CAM, LACC1, LAIR1, LALBA, LAMP2, LAMTOR1, LANCL1, LBP, LBR, LCK, LCLAT1, LCP2, LCT, LDB1, LDHAL6B, LEFTY2, LEP, LEPR, LFNG, LIF, LIG3, LILRA6, LILRB4, LIMK1, LIMS1, LIN28A, LIN28B, LINGO1, LIPA, LIPN, LMNA, LPAR3, LPAR5, LPAR6, LPCAT1, LPIN3, LRP6, LRRC38, LRRC4C, LRRC8B, LSM11, LSM14A, LSM5, LYVE1, M6PR, MACROH2A2, MAD2L1, MADD, MAF, MAFF, MAGOH, MAP1LC3B2, MAP2K1, MAP2K3, MAP2K4, MAP2K7, MAP3K1, MAP3K10, MAP3K11, MAP3K8, MAP4K4, MAPK1, MAPK12, MAPK15, MAPK3, MAPK4, MAPK6, MAPK8IP1, MAPKAPK2, MAPRE2, MAPRE3, MAS1, MASP1, MAT1A, MAVS, MAX, MBLAC2, MBTPS1, MCCC2, MCOLN1, MDK, MDM4, MDP1, MECP2, MED13, MED20, MED4, MEF2A, MEF2C, MEFV, MEIS1, MEIS2, MEX3B, MFN2, MICB, MID1, MIF, MINK1, MIP, MITF, MKNK2, MLH1, MLNR, MLYCD, MMP16, MMP2, MMP7, MMUT, MOG, MPL, MPZ, MRI1, MRM2, MSN, MSR1, MT-ND4L, MT1H, MTA1, MTA2, MTF1, MTM1, MTMR14, MTMR6, MTOR, MXD1, MYB, MYBPC3, MYC, MYCN, MYL12A, MYL12B, MYL3, MYO5C, MYOD1, MYT1, NAMPT, NANOG, NANOS1, NAPA, NAPG, NAPSA, NARS2, NAT8, NCK2, NCOA7, NCOR2, NCS1, NDEL1, NDUFA7, NDUFB1, NDUFB4, NDUFS2, NDUFV3, NECTIN1, NEDD9, NEFM, NEU1, NF2, NFAT5, NFE2L2, NFIB, NFIC, NFIX, NHLH2, NKX2-1, NLRC5, NMBR, NME1, NME3, NME4, NME6, NMI, NMNAT2, NMNAT3, NMUR1, NOCT, NOS3, NOSTRIN, NPFFR1, NPFFR2, NPM1, NPM2, NPPA, NPR3, NPY2R, NR1D1, NR3C2, NR4A1, NR5A2, NR6A1, NRAS, NRBF2, NRG1, NRIP2, NRXN1, NSL1, NT5C1A, NTN3, NTN4, NTN5, NTNG1, NTRK1, NTSR1, NUBP1, NUDT18, NUDT4, NUDT5, NUMA1, NUMBL, NUPR1, NXPH2, OAS2, OCLN, OGG1, OPN1LW, OPN3, OPN4, ORAI2, OSM, OSMR, OTX1, OXGR1, OXT, P2RX1, P2RX6, P2RX7, P2RY1, P2RY11, P2RY12, P2RY8, P4HB, PAEP, PAFAH1B1, PAG1, PAIP1, PAK1, PAK3, PALD1, PARD6B, PARP3, PAX4, PAX5, PAX6, PBRM1, PCBD2, PCBP2, PCGF6, PCK2, PCYOX1, PDCD4, PDE1B, PDE3A, PDE4A, PDE6B, PDE6D, PDE7A, PDE8B, PDHX, PDK2, PDK4, PDX1, PEA15, PEAK1, PELI3, PERP, PFKFB3, PFN2, PGAM4, PGM5, PHF10, PHLPP2, PHOSPHO1, PIAS3, PIK3C2G, PIK3CB, PIK3R2, PIK3R3, PIM1, PIN1, PINX1, PIP4K2B, PIP4P1, PIP5K1A, PITX2, PKIA, PKIB, PLA1A, PLA2G2C, PLA2G2D, PLA2G2F, PLA2G4A, PLA2G4D, PLAGL1, PLAT, PLBD2, PLCB3, PLCH2, PLIN3, PLN, PLP1, PLPP5, PLPP7, PLPPR2, PLPPR4, PLXNB3, PMAIP1, PMEPA1, PMP2, PMPCB, PNCK, PNLIPRP1, PNOC, PNPT1, PODXL, POLE3, POLR2C, POLR2K, POLR3D, PON3, POU2F1, POU2F2, PPCS, PPM1E, PPM1F, PPM1K, PPME1, PPP1R12B, PPP1R14B, PPP1R17, PPP1R1B, PPP1R1C, PPP1R7, PPP2CA, PPP2CB, PPP2R1A, PPP2R1B, PPP2R2A, PPP2R2D, PPP2R3A, PPP2R5C, PPP2R5E, PPP3CC, PPP3R1, PPP4C, PPT1, PRDM1, PRDX2, PRDX5, PREX1, PRF1, PRKAB2, PRKACA, PRKACB, PRKAR1A, PRKCA, PRKCB, PRKCE, PRKCI, PRKG1, PRKRA, PRLR, PRMT2, PRP4K, PRPF18, PRPF39, PRSS22, PRSS33, PRSS38, PSAP, PSEN2, PSENEN, PSMA1, PSMA2, PSMB8, PSMC1, PSMC6, PSMD11, PSME1, PSME3, PSMF1, PTCH1, PTEN, PTGER1, PTGER3, PTGER4, PTGES, PTGIS, PTGR1, PTH, PTHLH, PTK7, PTPMT1, PTPN14, PTPN18, PTPN2, PTPN21, PTPN4, PTPRO, PTPRR, PTS, PXN, PYCARD, QKI, RAB13, RAB22A, RAB27A, RAB2A, RAB34, RAB39A, RAB3A, RAB3B, RAB4A, RAB8B, RACGAP1, RAET1L, RALB, RALBP1, RAMP2, RAN, RAP1B, RAP2A, RAP2B, RAPGEF4, RARB, RARG, RASA1, RASD1, RASGRF1, RBMX2, RBP5, RCAN1, RDH11, RDH12, RDH8, REL, RELA, RFC5, RFK, RFXANK, RFXAP, RGR, RGS11, RGS14, RGS17, RGS19, RGS2, RGS4, RGS5, RGS8, RHEB, RHO, RHOA, RHOG, RHOJ, RHOQ, RHOT2, RHPN2, RIMS1, RING1, RLN1, RNASE2, RNASE3, RND2, RNF125, RNF41, ROCK1, RORA, RORB, RPE, RPL13A, RPL23, RPL31, RPL34, RPL36AL, RPL37, RPL38, RPL39, RPLP2, RPS13, RPS15A, RPS16, RPS20, RPS23, RPS6KA1, RUNX1T1, RUNX2, RUNX3, RXFP2, RXFP4, RYK, S100A10, S100A12, S100A13, S100A7, S100A7A, S100B, S100G, S100P, S100Z, S1PR1, S1PR2, S1PR3, SAA4, SACS, SAG, SALL4, SAP30L, SCARB1, SCD5, SCHIP1, SCN2A, SCN2B, SCN3B, SCN4B, SCN8A, SCP2, SDC1, SDCBP, SDHD, SDR9C7, SEC11A, SEC11C, SEC61A2, SELE, SELENOI, SELENOT, SELPLG, SEMA4C, SEMA4D, SEMA6A, SENP3, SENP6, SEPHS1, SEPTIN3, SEPTIN6, SEPTIN9, SERBP1, SERPINA6, SERPINB9, SF3B1, SF3B3, SFRP1, SFTPA2, SGK1, SGMS2, SGSM3, SGTA, SH2B1, SH2D1A, SH3BP4, SH3GL2, SH3GL3, SH3KBP1, SHF, SIN3B, SIRT2, SIRT3, SIRT6, SIX1, SIX3, SKA1, SLAMF1, SLC10A2, SLC15A4, SLC16A2, SLC17A6, SLC18A2, SLC18A3, SLC1A1, SLC1A2, SLC1A5, SLC1A7, SLC25A42, SLC27A5, SLC2A2, SLC36A1, SLC37A4, SLC39A8, SLC4A5, SLC52A2, SLC5A1, SLC7A1, SLC8A2, SLC9A1, SLC9A2, SLC9A6, SMAD5, SMAD7, SMAD9, SMC3, SMS, SNAI2, SNAP25, SNCG, SNRNP40, SNRNP70, SNRPA, SNRPB2, SNRPF, SNRPN, SNTB2, SNUPN, SORBS3, SORD, SOX12, SOX13, SOX21, SOX3, SOX4, SOX9, SP3, SPAM1, SPARCL1, SPC25, SPCS1, SPRY2, SPTAN1, SPTB, SPTLC1, SPTSSB, SRA1, SRGAP1, SRP19, SRP54, SRP9, SSR1, SSR2, SSR3, SSTR3, ST13, STAT4, STIM1, STMN3, STUB1, STX1B, STXBP3, STYX, STYXL1, SUCNR1, SULT1A2, SULT1B1, SUMO3, SUV39H1, SYNCRIP, SYT2, SYT3, SYT4, SYT5, SYT7, SYVN1, TAAR2, TAC1, TACR1, TAF12, TAF1B, TAF9B, TAFAZZIN, TAS2R14, TAT, TBC1D1, TBK1, TBL1Y, TCEA1, TCF19, TCF21, TCF24, TCF4, TCF7, TCF7L2, TEAD2, TEK, TERF1, TET2, TET3, TFAP2C, TFDP1, TFPI, TFR2, TFRC, TGFB2, TGFBR2, TGFBR3, TGM2, THEM4, THPO, THRA, THRSP, THY1, TIE1, TIGAR, TIMD4, TIMM23B, TIMP2, TIMP3, TINF2, TKTL2, TLN1, TLR7, TLX2, TM7SF2, TMLHE, TMPRSS11E, TMPRSS15, TMSB4Y, TNFAIP3, TNFRSF10A, TNFRSF11A, TNFRSF11B, TNFRSF13C, TNFRSF17, TNFRSF9, TNFSF10, TNFSF11, TNFSF12, TNFSF12-TNFSF13, TNFSF13, TNFSF14, TNFSF15, TNFSF4, TNFSF8, TNIP2, TNNC1, TNNI1, TNPO1, TOP2A, TP53, TP53I3, TP53INP1, TPD52, TPI1, TPM1, TPO, TPT1, TPTE, TRAT1, TRDN, TRH, TRIB3, TRIM29, TRIM63, TRPC3, TRPC6, TRPM7, TRPV6, TSC1, TSEN54, TSHB, TSLP, TSPAN1, TSPAN4, TSPAN7, TTR, TUB, TUBA1C, TUBB2A, TUBB4A, TUT4, TWIST1, TWIST2, TXNIP, TXNL4A, TYR, UAP1, UBAC2, UBD, UBE2D1, UBE2D2, UBE2D3, UBE2D4, UBE2G1, UBE2H, UBE2L3, UBE2L6, UBE2N, UBE2V1, UBE2Z, UBE3A, UBTF, UBXN4, UCHL1, UCK2, UCKL1, UGT1A3, UGT1A4, UGT1A5, UGT1A6, UGT2A2, UGT2B10, UGT2B15, UGT2B28, UGT2B4, UIMC1, ULBP1, ULBP2, UNC13A, UPB1, UPP2, UPRT, USO1, USP1, USP18, USP21, USP27X, USP33, USP45, USP46, USP48, USP6, USP6NL, VAMP2, VAMP3, VAV3, VDAC2, VEGFB, VEGFD, VIM, VN1R1, VPS25, VPS26A, VPS37B, VPS37C, VRK2, VSTM1, VTI1B, WARS1, WASF1, WDR48, WIPI2, WNT2B, WNT3, WNT4, WNT5A, WNT5B, WNT7B, WNT8B, XAF1, XCL1, XCR1, XRCC1, XYLT1, YES1, YWHAE, YWHAG, YWHAH, YWHAZ, YY1, ZDHHC21, ZEB1, ZEB2, ZFHX3, ZFP36, ZMAT5, ZNF148, ZNF217, ZNF24, ZNF420
Column: PHY2-12-e16016-s002.xlsx-5-Unnamed_5

Genes (723): A1BG, AAK1, AARS1, ABCC1, ABCG4, ACADM, ACADSB, ACMSD, ACO2, ACOT8, ACOT9, ACSF3, ADAM29, ADAMTS9, ADD1, ADGRA1, ADGRA2, ADGRD2, ADGRG3, ADIPOQ, ADRA1A, AFMID, AGPAT1, AGPAT4, AGR2, AGRN, AHCYL1, AK9, AKAP17A, AKR1C3, AKT1S1, AKT2, AKT3, ALAD, ALDH18A1, ALDH1A1, ALDH3A1, ALDH3B1, ALDH3B2, ALDH4A1, ALOX15, ALPI, AMT, ANXA1, AP1S3, AP3B1, AP3M1, AP3S2, AP4S1, APEX1, APLN, APOBEC3F, APOC2, APOC3, APOC4, APOL1, APOL6, AQP10, AQP2, AR, ARHGAP35, ARHGAP6, ARHGAP9, ARHGEF11, ARHGEF37, ARHGEF38, ARID2, ARID4B, ARL8B, ARPP19, ARRB2, ASAH1, ASAH2B, ASIC1, ASPG, ASRGL1, ATF2, ATG12, ATG3, ATP5MC2, ATP5ME, ATP5PF, ATP6V0C, ATP6V0D2, AZI2, B3GAT3, BABAM2, BAK1, BCKDHB, BCL10, BCL2L1, BCL3, BGLAP, BHLHA15, BHMT2, BLOC1S3, BMP8B, BRF1, C4BPA, CACNA1D, CACNB1, CACNB3, CACNG3, CACNG7, CALB1, CAMK2B, CAPN2, CASP10, CASP7, CBX3, CBX5, CCK, CCL16, CCL21, CCL22, CCL28, CCL7, CCR4, CCR8, CD34, CD36, CD3G, CD46, CD48, CD8B, CD99, CDC14B, CDC25A, CDC42EP1, CDH1, CDH13, CDH4, CDKN1A, CDKN1B, CDKN1C, CENPQ, CES4A, CFL2, CFTR, CGA, CHAT, CHD3, CHEK2, CHP1, CHRNA7, CHRNB4, CIAO2A, CIITA, CKS1B, CLCF1, CLDN11, CLDN15, CLDN2, CLDN9, CLEC7A, CNOT6, CNR1, CNR2, COL11A2, COL20A1, COPS2, COPS7B, COX17, COX6B1, COX6B2, COX7B, CPLX1, CPLX2, CPLX4, CPOX, CRABP2, CREB3L1, CREB3L2, CRHR2, CRIPTO, CSF1, CSF3R, CSNK2A1, CSTB, CTBP1, CTRC, CTSV, CTSW, CUL1, CUL4A, CXCL10, CXCL14, CXCL16, CXCR1, CXCR5, CYB5R3, CYCS, CYP1A2, CYP1B1, CYP2B6, CYP2W1, DAPP1, DCP1A, DEFA4, DFFB, DHX15, DLG2, DNAJA2, DNAJB9, DNAJC15, DNAJC19, DNAJC24, DNAJC28, DOT1L, DPM2, DPM3, DPP9, DTD2, DTX4, DUSP16, DUSP18, DUSP22, DUSP28, DUSP6, DUSP8, DVL1, DVL3, DYNC2LI1, DYNLL2, ECE1, EDN3, EDNRA, EEF2K, EFNA2, EFNA4, EFNA5, EIF4B, EIF4EBP2, EIF5A2, ELF5, ELK1, ELK3, ELMO1, ENTPD2, EPAS1, EPHA8, EPHX1, EPO, EPX, ERCC1, ERCC8, ERFE, ETFA, ETS1, EXOSC6, EXTL3, EYA1, F2RL2, FAAP24, FANCE, FCAR, FCGR2A, FECH, FGF14, FKBP5, FLAD1, FMO3, FOSB, FOXA2, FOXC2, FOXP3, FSCN1, FZD1, G6PC3, GAB2, GABRA1, GABRA3, GABRP, GABRR2, GART, GAST, GATAD2A, GBE1, GBP3, GCG, GFRA4, GIPR, GLB1L3, GNA14, GNAI1, GNAO1, GNAT1, GNB1, GNG12, GNG4, GNGT1, GOSR2, GP1BA, GPBAR1, GPD1, GPR173, GPR18, GPR75, GPR83, GPR84, GPRC5A, GPT2, GRIN1, GRK6, GRM5, GSK3A, GSK3B, GSTM1, GSTM4, GTF2H3, GUCA1C, GZMK, H6PD, HACD2, HADHA, HAMP, HAND2, HCAR1, HCN1, HDAC10, HDAC8, HIF3A, HMOX1, HOXA1, HOXB4, HP1BP3, HPN, HPS1, HS3ST3B1, HS3ST5, HSD17B3, HSPA12A, HSPA14, HSPB2, HSPB6, HSPB7, HSPBP1, HSPD1, HTR1A, HTR3A, HYAL3, ID1, ID2, IFI6, IFIT2, IGFBP5, IL10RA, IL15RA, IL17RA, IL18R1, IL3, IL33, IL5RA, IL7, IL7R, IMPDH1, INPP5E, IP6K1, IRF5, IRF9, ISY1-RAB43, ITGA11, ITGA2B, ITGA6, ITLN1, JUN, KAT7, KCNA4, KCNB1, KCNJ12, KCNJ5, KCNJ6, KITLG, KLF6, KLK10, KLK7, KLK9, KLRD1, KRAS, KREMEN2, KRT78, KRT80, LAMB2, LANCL1, LASP1, LCLAT1, LEPR, LHB, LILRB4, LLGL1, LPCAT3, LPIN3, LPL, LRP8, LRRC38, LRRC8A, LSM4, LYN, LYRM4, MADD, MAFF, MAFK, MAG, MAP2K2, MAP2K7, MAPK10, MAPK13, MAPK8, MBD3, MBL2, MBOAT1, MBTPS2, MCAM, MCU, MDM4, MFNG, MIP, MPDZ, MPL, MPPED2, MSMO1, MTF1, MYL12A, MYL6, MYL6B, MYOD1, NADK2, NANP, NAPA, NCF1, NCOR2, NCS1, NDST1, NDUFA11, NDUFA3, NDUFA7, NDUFS7, NDUFV3, NECTIN1, NEIL2, NF2, NFATC2, NFIC, NKX2-2, NKX2-5, NKX6-1, NR5A1, NR6A1, NRF1, NRG1, NRIP2, NT5C1A, NT5C3B, NTN5, NTS, NTSR1, NUDT4, NUDT5, NUP133, NUP43, NXN, NXPH2, OBP2A, OCLN, ORAI3, OXGR1, P2RY11, PA2G4, PABPC3, PABPC5, PACSIN1, PAG1, PAH, PAICS, PAK1, PARD6B, PAX2, PCBD1, PCBD2, PCGF1, PCYT1B, PDE6D, PDE6H, PDGFB, PDHX, PDK3, PDK4, PER2, PFKFB3, PHB1, PHOSPHO1, PIK3C2B, PIM1, PITX2, PKIA, PLA2G2C, PLA2G4A, PLAUR, PLBD2, PLCB2, PLCL2, PLEKHA1, PLEKHA2, PLN, PLPP3, PLPP4, PLTP, PML, PMM2, PNPLA2, PNPLA3, PNPO, PODXL2, POLR1C, POLR2D, POLR2J, POLR2K, POLR3D, POMK, POU2F2, PPARD, PPM1J, PPME1, PPP1R1B, PPP1R3C, PPP2R1A, PPP2R2D, PRG2, PRIM2, PRKACA, PRKACG, PRKCG, PRKX, PRMT8, PROK1, PRR5, PRSS27, PSMA3, PSMD6, PSPH, PTGES, PTPA, PTPN18, PTPRJ, PTPRN, PVR, RAB11B, RAB35, RAE1, RALB, RAN, RAP1A, RAP2A, RAPSN, RBM8A, RBP7, RDH10, RDH11, RGS10, RGS2, RGS4, RGS9BP, RHOA, RHOC, RHOJ, RHPN2, RING1, RNF125, RORA, RPE, RPL22, RPL23A, RPS23, RPS6KA2, RPS9, RUVBL2, RXRG, S100A1, S100A12, S100A7A, S1PR2, S1PR3, SCN10A, SCN3B, SCN4A, SCN4B, SCN5A, SCN8A, SDC3, SDHD, SEC11A, SEC11C, SEC61A2, SEMA3D, SEMA4G, SEPTIN2, SF1, SGCD, SGSH, SH2D3C, SH3GL1, SH3GL2, SIGMAR1, SIKE1, SIRPA, SKA1, SKA3, SLC16A3, SLC1A7, SLC23A3, SLC27A5, SLC29A2, SLC29A3, SLC2A4, SLC36A1, SLC6A11, SLC7A1, SLC7A5, SLCO2A1, SMARCC2, SMARCD2, SNCB, SNRNP25, SOX1, SOX21, SPC24, SPHK2, SPRED1, SPTLC1, SPTSSB, SRC, SRF, SRP19, SSH3, SSR2, STAT4, STIM1, STX16, STX1A, STX1B, SULT1B1, SULT1E1, SYNGAP1, SYT15, SYT2, SYT7, TACR3, TAF9B, TAPBP, TARBP2, TAS2R14, TAS2R30, TBL1Y, TBXA2R, TCF15, TCF7L1, TCF7L2, TFRC, TIMM8A, TIMP2, TIMP3, TIMP4, TKTL1, TLE1, TLR9, TMPRSS6, TNFRSF11B, TNFRSF13C, TNFSF18, TNK2, TNNI1, TNNI2, TNPO2, TNS2, TP53AIP1, TPCN1, TPD52, TPTE, TRIP12, TSPAN3, TUBA3E, TUBB4A, TUBE1, TUT4, UBE2D2, UBE2D4, UBE2H, UBE2L3, UBE2Q1, UCP1, UCP2, UGT2A3, ULBP1, UNC5A, UPRT, UQCR11, VAMP2, VASH2, VAV2, VCL, VIM, VPS25, VTI1B, VTN, WASF2, WBP11, WDR35, WIF1, WIPI1, WNT4, WNT9A, XAF1, XDH, XIAP, YWHAH, YWHAQ, ZBTB16, ZFHX3, ZFP42, ZNF354A, ZNF830, ZWILCH, ZWINT
Column: PHY2-12-e16016-s002.xlsx-6-Unnamed_5

Paper: PMC11065700 (part 2 of 3)
